Paper: PMC5152752
Source: Rummagene, which extracts columns of genes from supplementary tables. Genes are given as human symbols even where the study used another organism, and not in the table's order.

Column: mmc1.docx-1-Gene
Caption: Supplementary material
Genes (7): CYP2B6, CYTH3, GASK1A, MEAF6, NPAS3, THUMPD2, VIT
